Paper: PMC7521290
Gene lists read by software from the paper's tables and supplementary files (Rummagene). Names were converted to human gene symbols, whatever the organism studied; row order is not kept.

Column: JCLA-34-e23393-s001.doc-0-Gene_symbol
Caption: hsa_circ_0004587, hsa_circ_0000471, hsa_circ_0007786, hsa_circ_0001417, hsa_circ_0005982, hsa_circ_0001566, hsa_circ_0003823, and hsa_circ_0003823 circRNAs was described in Table **S1**  Table S1  Click here for additional data file
Genes (18): ANKRD12 ANKRD17 BRCA1 CEP70 CRIM1 DLG1 DNAH14 LCLAT1 MAPK9 N4BP2L2 OSBPL10 PPWD1 PTK2 RPAP2 TM7SF3 TMEM181 TRIO ZNF532
